Paper: PMC8425838 (part 2 of 3)
Source: Rummagene, which extracts columns of genes from supplementary tables. Genes are given as human symbols even where the study used another organism, and not in the table's order.

Column: painreports-6-e950-s001.xlsx-Table_4-Unnamed_47
Caption: SUPPLEMENTARY MATERIAL
Genes (40): AKT3, ATP2B2, BACE1, BAK1, BCL2, BCL6, CCDC88A, CKAP5, COL4A6, CPEB1, CXADR, DLL1, DMXL1, EMP2, FBXW7, FMN2, HMGA1, IGF1R, IGFBP3, ITGAV, LRP6, MAP3K2, MAT2A, NFAT5, PAK3, PKD2, PSME3, PTEN, RCAN3, RORA, RORB, SLIT3, SP1, STK24, TBC1D20, TBC1D30, TGFB2, TGFBR2, VPS37A, WNT3A

Column: painreports-6-e950-s001.xlsx-Table_4-Unnamed_48
Caption: SUPPLEMENTARY MATERIAL
Genes (41): AGFG1, APC, ATP7A, BCL11B, BCL2, BCL2L1, CBFA2T3, COL4A1, CYLD, EPHB3, FEM1B, FGF2, FMN2, HEATR3, HECW2, IGF1, KIF1A, MACF1, MAPK1, MBD2, MECP2, MGLL, NRIP1, OGT, PSME3, PUM1, PUM2, RCAN3, ROBO1, RORB, SLC24A2, SLC6A4, SNX27, SP1, SPIRE1, SYT11, THBS1, TMED5, TRIM71, VSX1, ZFPM2

Column: painreports-6-e950-s001.xlsx-Table_4-Unnamed_49
Caption: SUPPLEMENTARY MATERIAL
Genes (43): AFF4, APLN, APP, ATP2A2, BMPR1A, BMPR2, CASK, CCDC88A, CLOCK, COL4A1, CREB1, CRK, DCUN1D3, DLC1, EPHB3, ERCC6, FGF2, FNIP1, GRIN1, HIF1A, HIF3A, HOXA9, IGFBP3, IL10, ITGB3, LPCAT1, MAP2K4, MAPK1, MAPK14, NRARP, NUCKS1, PLEKHA1, PRNP, PTEN, RAB11B, RHOA, SIX2, SIX4, STIM2, TGFBR1, TGFBR2, TMOD2, TOB1

Column: painreports-6-e950-s001.xlsx-Table_4-Unnamed_50
Caption: SUPPLEMENTARY MATERIAL
Genes (41): ADAM17, APP, ATP7A, BMPR2, CDC42, COL3A1, COL4A2, CPEB3, CX3CL1, CXADR, CYLD, CYTH1, DLC1, EMP2, ETV6, FGF2, ITGAV, LDLRAD4, LGR4, MAPK14, MECP2, MYLIP, NEDD4L, PAFAH1B1, PKD2, PRNP, PTEN, RAB14, RGMA, RORB, SCN1A, SMG7, SQSTM1, STYX, TBC1D20, TBX5, TGFB1, TGFBR1, TMEM106B, TRAPPC8, VAV3

Column: painreports-6-e950-s001.xlsx-Table_4-Unnamed_51
Caption: SUPPLEMENTARY MATERIAL
Genes (41): APLN, BCL2, BCL2L1, BCL2L2, BRSK2, BTRC, CAMK2A, CDK6, CEP97, CHRNA7, CNTNAP1, CX3CL1, DAAM2, DERL2, FMN2, HAS3, HIF1A, HNRNPA0, HOXA9, ID1, IL10, ITGAV, MYO5A, NFE2L2, NUCKS1, OXSR1, PPP1R9B, PTEN, RANBP2, RHOA, RORA, RUNX3, SHISA6, SLC30A1, SPRED1, TAPT1, TCF7L2, TGFB1, TGFB2, TULP4, VEGFA

Column: painreports-6-e950-s001.xlsx-Table_4-Unnamed_52
Caption: SUPPLEMENTARY MATERIAL
Genes (39): BCL2L11, CDC42, CLOCK, COL1A2, CRK, DLL1, EFNA5, FBXO38, FMN2, GABPA, GNPTAB, HMGA1, HMGA2, IGFBP3, ITGB3, KCNK3, KDM5B, KIT, MFHAS1, NSL1, PIK3R1, PTPRD, PTPRG, PTPRJ, PUM1, RAB30, RDX, SERINC3, SLC24A2, SMAD7, SPARC, TBC1D20, TGFB2, THBS1, TLR4, TNKS2, VAV3, WNT11, WNT3A

Column: painreports-6-e950-s001.xlsx-Table_4-Unnamed_53
Caption: SUPPLEMENTARY MATERIAL
Genes (42): ACVR1B, ANKRD9, APLN, ARL6IP1, BCL11B, BCL2, CHRNA7, CLOCK, CPEB1, CPEB3, CRK, CXADR, DGKI, DLG5, DLL1, ERBB3, ETV6, IFT56, INSM1, IRF1, ISLR2, JARID2, KPNA2, LHFPL2, NFE2L2, NRIP1, PDGFRA, PIK3R1, PLEKHA1, PTEN, RHOA, SKIL, SQSTM1, STARD13, TCF7L2, TGFA, TGFBR2, TGIF1, TLR4, TMOD2, WNT3A, ZFPM2

Column: painreports-6-e950-s001.xlsx-Table_4-Unnamed_54
Caption: SUPPLEMENTARY MATERIAL
Genes (40): ACVR1B, ADAM17, AFF4, AJUBA, AKT3, APP, BCL2, BMPR1A, CCDC88A, CD274, CDK6, CREB1, DAAM2, EDEM1, EFNA5, ERBB4, HOXA9, HYCC2, IGF1, IL10, IRF1, IRF4, ITGA4, KLHL21, LMTK2, MYO5A, NFAT5, OSR1, PAPPA, PBX3, PLEKHA1, PPP1R9B, PTEN, RAB11FIP1, SLC24A3, TGFB2, TGFBR3, UTRN, VSNL1, YWHAZ

Column: painreports-6-e950-s001.xlsx-Table_4-Unnamed_55
Caption: SUPPLEMENTARY MATERIAL
Genes (39): ACVR1B, ADAM17, ATP2A2, ATP7A, CDC42, CNOT6, CPEB3, CRK, DDR2, EMP2, FBXO38, FZD4, IGF1, IL13, ITGA6, KDM5B, LIN28A, N4BP1, NFAT5, NRIP1, PAFAH1B1, PLAT, PLEKHA1, PUM1, RORB, RUNX3, SCN1A, SERINC3, SIK1, SLC6A4, SMAD2, SMAD7, SOX4, SP1, TBC1D8B, TCF4, TGFB2, THBS1, VPS37A

Column: painreports-6-e950-s001.xlsx-Table_4-Unnamed_56
Caption: SUPPLEMENTARY MATERIAL
Genes (41): AFF4, AGO1, APBA1, ATP2A2, ATXN3, CDC42, CDK6, CHD7, CNTNAP2, COPS2, CRK, EEF2K, FGF2, GNAL, HEATR3, HIF1A, HMGA1, HMGA2, IGF1R, IGFBP3, ITGAV, KDM6B, LIN28A, LRRTM1, MAPK14, MGLL, N4BP1, PTPRD, PUM2, RECK, RHOA, ROBO1, SGTB, SIX2, SLC31A1, SOX4, SP1, STON2, STYX, TBX5, TGIF1

Column: painreports-6-e950-s001.xlsx-Table_4-Unnamed_57
Caption: SUPPLEMENTARY MATERIAL
Genes (38): APC, APP, BACE1, BCL2, BCL2L11, BMPR1A, BNIP2, C1GALT1, CHD7, COL1A1, DCX, DLG5, EFNA5, ERBB4, FNIP1, FZD4, HIF1A, ITGB3, LRRTM1, MACF1, NEDD4L, NRIP1, PRNP, RGMA, RHOA, RORA, SHISA6, SLC2A4, SMAD2, SPARC, SYT11, TAPT1, TCF4, TRAF3, UBR3, ULK1, WNT3A, WWP2

Column: painreports-6-e950-s001.xlsx-Table_4-Unnamed_58
Caption: SUPPLEMENTARY MATERIAL
Genes (39): ADIPOR2, AFF4, AJUBA, AKT3, ATP7A, BAK1, CPEB4, CSNK1G1, CXADR, DLG5, DLL1, HMGA2, ID1, IGF1R, IL10, IRF1, IRF4, ITGAV, ITGB3, KCNJ10, LGR4, LIN28A, NEDD4L, NR2C2, PDGFRA, RORA, SALL4, SCN4B, SENP2, SIX2, SIX4, SLC6A4, SLIT3, SOX11, SYT11, TBC1D30, TENM4, UBE2N, YWHAZ

Column: painreports-6-e950-s001.xlsx-Table_4-Unnamed_59
Caption: SUPPLEMENTARY MATERIAL
Genes (34): APC, APP, APPL1, BCL2, BCL2L2, BCL6, BMPR1A, CASP3, CCDC88A, DLG5, EPHA4, GABPA, GJA3, GPR157, HIF1A, HRK, IFT56, IGF1, ITGAV, KPNA4, LDLRAD4, MAPK14, MFHAS1, MID2, MYO10, NACC1, NDNF, PAK3, SMAD7, SORT1, STYX, TBL1XR1, TGFBR2, WNT11

Column: painreports-6-e950-s001.xlsx-Table_4-Unnamed_60
Caption: SUPPLEMENTARY MATERIAL
Genes (35): ADAM17, APP, BCL2, BMPR1A, BTG2, CAMK2A, CDC42, COL2A1, CX3CL1, CXADR, DCLRE1C, DLX3, EDEM1, ERCC6, ERO1A, FBXW7, FUBP1, FZD4, GM2A, HMGA2, IGF1R, IGFBP3, IL13, MAP2K4, MAPK1, MECP2, NRARP, PTEN, SERINC3, SHISA6, SLC8B1, TBC1D30, TMED5, TRAPPC8, VEGFA

Column: painreports-6-e950-s001.xlsx-Table_4-Unnamed_61
Caption: SUPPLEMENTARY MATERIAL
Genes (33): ABCA1, ABHD5, APC, ATP7A, BMPR2, CADM1, COL4A3, CPEB1, DLC1, EMP2, EPHB2, FNIP2, FSTL1, HEG1, HMGA2, IFT56, IGF1, LRRTM1, MAPK14, NETO1, PAFAH1B1, PIK3R1, PLXNA2, PTPRJ, PUM2, RASGRP1, ROBO1, RUNX1, SNX9, SYT11, TGFBR1, TNKS2, VAV3

Column: painreports-6-e950-s001.xlsx-Table_4-Unnamed_62
Caption: SUPPLEMENTARY MATERIAL
Genes (36): ACVR1B, APP, BCL2, BCL2L1, BMPR2, COL1A1, CPEB1, CX3CL1, DNMT3A, EEF2K, EPN2, FUBP1, GABPA, HIF1A, IFT56, KCNK1, KIT, MGLL, NFE2L2, ONECUT2, OSBPL8, PLAT, PRNP, PTEN, RAB11B, RIOK3, ROBO1, SHROOM4, SIX4, SKIL, SOX11, SPTBN2, TCF7L2, TGFB1, TGFBR2, WWP2

Column: painreports-6-e950-s001.xlsx-Table_4-Unnamed_63
Caption: SUPPLEMENTARY MATERIAL
Genes (34): ABCA1, ADAM19, APC, APP, BCL2, CDC42, COL24A1, CREB1, CYLD, DLL1, DNAJC27, EPHA4, EPN2, FMN2, GNPTAB, IL10, INSM1, ITGB3, LRRTM1, NFE2L2, NRARP, OXSR1, PAX3, PRNP, PTEN, PTPRG, PTPRJ, RDX, RSF1, SP1, TGFBR2, WDTC1, WNT3A, YWHAZ

Column: painreports-6-e950-s001.xlsx-Table_4-Unnamed_64
Caption: SUPPLEMENTARY MATERIAL
Genes (37): ABCA1, ABHD5, ATP7A, BCL2L11, BMPR2, CBFA2T3, COL1A1, COL4A3, CPLX2, CRK, CYRIB, DLG5, DLL1, DNMT3A, GRIN1, HIF1A, IGF1, IRF1, ITGA4, ITGAV, ITSN1, LARP1, PLEKHA1, RDX, SCN1A, SLC24A2, SLC6A4, SMAD7, SP1, SPRED1, SQSTM1, STRN, SYT11, TGFB1, TLR4, VEGFA, WASF2

Column: painreports-6-e950-s001.xlsx-Table_4-Unnamed_65
Caption: SUPPLEMENTARY MATERIAL
Genes (34): ACVR1B, BCL2L11, BMPR1A, CAMK2A, CCDC88A, COL1A1, COL3A1, EPHB2, HAP1, HIF3A, IL10, IRF4, ITGAV, ITSN1, LPCAT1, MGLL, NCOR1, NFE2L1, OXSR1, PAFAH1B1, PLAT, PPP1R13L, RASGRP1, RORA, SIX2, SPAG1, SPTBN2, STIM2, TGFB2, TGFBR1, TRAF3, UBE2N, WNT11, WNT3A

Column: painreports-6-e950-s001.xlsx-Table_4-Unnamed_66
Caption: SUPPLEMENTARY MATERIAL
Genes (33): ARRDC3, BMPR1A, BTRC, CASP3, CHD7, CNTNAP2, CRY2, DCLRE1C, EMP2, EPHA4, EPN2, HIP1, ITGA6, ITGAV, KCTD5, KPNA2, MAP3K1, PAFAH1B1, PIK3R1, PKD2, PPP1R9B, PTEN, SIX4, SLC6A4, SLC7A11, SMAD2, SMAD7, SPARC, SRCIN1, STARD13, TGFBR2, TRIM71, VEGFA

Column: painreports-6-e950-s001.xlsx-Table_4-Unnamed_67
Caption: SUPPLEMENTARY MATERIAL
Genes (32): ARPP19, ATP7A, BMPR1A, CD274, CNTNAP1, CNTNAP2, CPEB2, CYLD, DNM1L, EFNA5, EPHB3, GM2A, HIF1A, IGF1, ITGA4, KDM5B, NEDD4L, NFE2L2, PIK3IP1, PPP6C, PSIP1, RECK, ROBO1, SCAMP5, SLC7A11, SP1, STRADB, TCF7L2, TGFB2, VSNL1, YWHAZ, ZFPM2

Column: painreports-6-e950-s001.xlsx-Table_4-Unnamed_68
Caption: SUPPLEMENTARY MATERIAL
Genes (34): APP, ATP2A2, BCL6, BMF, BMPR1A, BTG2, CAMK2A, CDC42, CDK6, COL1A1, COL3A1, DMD, EMP2, ERBB4, FBN1, FGF2, IL10, ITGA4, KMT2A, MACF1, MID2, NCOR1, PPARGC1B, PTPRD, PTPRJ, ROBO1, SALL4, SLC19A2, STARD13, STK40, STRN, TGFA, THBS1, WNT11

Column: painreports-6-e950-s001.xlsx-Table_4-Unnamed_69
Caption: SUPPLEMENTARY MATERIAL
Genes (33): APP, ARSB, BACE1, BCL2, BCL2L11, CASP3, CD274, CNOT6, COL27A1, CPEB1, CRK, CXADR, DERL2, DLL1, EDEM1, EPHA4, FNIP1, GM2A, GRIN1, HAP1, ITGB3, ITSN1, KIT, PDGFRA, RASGRP1, SENP2, SIX2, STARD13, TASOR, TBC1D8B, TGFB2, THBS1, UBE2L3

Column: painreports-6-e950-s001.xlsx-Table_4-Unnamed_70
Caption: SUPPLEMENTARY MATERIAL
Genes (32): ARSB, AVL9, CHRNA7, CLTC, CNTNAP1, COL1A1, CRK, CYLD, DDX5, DLG5, DLL4, ERBB3, FBXW7, ING5, LDLRAD4, LHFPL2, MACF1, MAP3K2, NCOR1, NPNT, PTEN, PUM1, ROBO2, RORA, RUNX3, SGTB, SIX2, SLC6A4, TENM4, TFAP2B, TGFBR2, VEGFA

Column: painreports-6-e950-s001.xlsx-Table_4-Unnamed_71
Caption: SUPPLEMENTARY MATERIAL
Genes (32): ADAM17, ARL6IP1, BTG2, CAMK2A, CASP3, CPEB1, CREB1, CRK, DCX, DMD, EFNA5, GRIN1, HECW2, HMGA2, KIF13A, KLF10, LGR4, MAPK1, MECP2, NEDD4L, NFE2L2, PDE7B, PDGFRA, PRNP, PUM1, RIOK3, SLC6A4, SLC8B1, SNX9, SPRED1, TBX5, TNKS2

Column: painreports-6-e950-s001.xlsx-Table_4-Unnamed_72
Caption: SUPPLEMENTARY MATERIAL
Genes (33): ADAM19, BCL2, CAMK2A, CASK, CHL1, CREBZF, DCUN1D3, DERL2, DLC1, ELN, FZD4, GRIN1, HIF1A, HNRNPA2B1, IGF1, JARID2, KCNJ10, MAPK1, MBD2, MECP2, NACC2, NFIX, OCLN, PPARGC1B, PTPRJ, RECK, SLC7A11, SPARC, STARD13, TBX5, TCF7L2, TGFBR3, YY1

Column: painreports-6-e950-s001.xlsx-Table_4-Unnamed_73
Caption: SUPPLEMENTARY MATERIAL
Genes (33): ADAM17, AJUBA, AKT3, APC, APP, CD274, CDC42, CLTC, CNOT6, CPEB1, CREB1, CYLD, DNM1L, EPHB2, ERBB4, ETV6, FNIP1, ITGA4, KPNA4, LRP6, NCOR1, NDNF, NFE2L1, PKD2, PPP1R9B, PTPRJ, RDX, RECK, RGMA, SPARC, STK24, TBC1D20, TGFB1

Column: painreports-6-e950-s001.xlsx-Table_4-Unnamed_74
Caption: SUPPLEMENTARY MATERIAL
Genes (30): AKT3, BAK1, BMPR2, BTG2, CASK, CAV2, CCDC88A, CDC42, CLOCK, CPEB1, CREB1, CXADR, CYLD, DDR2, EDEM1, EPHB2, FMN2, IL10, ITGAV, KCNK3, KLF10, MBD2, MYO10, PIK3R1, RAB21, SLC2A4, SLC30A1, TGFB2, TGFBR1, TGFBR2

Column: painreports-6-e950-s001.xlsx-Table_4-Unnamed_75
Caption: SUPPLEMENTARY MATERIAL
Genes (30): ADAM17, ATP7A, BCL2L1, CASK, CLOCK, COPS2, CREB1, DLL4, HERPUD2, HIPK1, IGFBP3, ITGA4, KLF10, LDLRAD4, MCC, MID2, MYLIP, NFE2L1, PUM2, RAB21, RICTOR, RS1, SMAD7, SPARC, SPTBN2, TBC1D30, TBX5, TMEM64, VAV3, YWHAZ

Column: painreports-6-e950-s001.xlsx-Table_4-Unnamed_76
Caption: SUPPLEMENTARY MATERIAL
Genes (32): AKT3, APPL1, ATP2A2, BCL11B, BCL2L11, CAMK2A, COL3A1, CXADR, CYLD, DDX5, DLC1, ETV6, F3, GABPA, GM2A, HIF1A, ITGAV, KIF1A, LRIG2, MAPK14, OXSR1, PAFAH1B1, PDGFRA, PIK3R1, PPP3R1, SHISA6, SIX4, SPARC, TFAP2B, TGFB2, UBE2V2, VEGFA

Column: painreports-6-e950-s001.xlsx-Table_4-Unnamed_77
Caption: SUPPLEMENTARY MATERIAL
Genes (30): ABI2, ADAM17, ADAMTS9, AGO3, AKT3, APP, CHRNA7, CREB1, CX3CL1, EDEM1, ERCC6, IFT56, IGF1, ITGA6, MECP2, MYO10, NDNF, NPTX1, OXSR1, PAFAH1B1, PIK3R1, PKD2, PTEN, RAB14, SALL4, SLC6A4, SNX9, SQSTM1, SRCIN1, TMEM64

Column: painreports-6-e950-s001.xlsx-Table_4-Unnamed_78
Caption: SUPPLEMENTARY MATERIAL
Genes (31): ADAM17, ATXN3, BAK1, CAPN10, CHD7, CHRNA7, COL2A1, CYLD, FEM1B, GRIN1, HIF1A, ID1, IGF1R, IL10, LGR4, ONECUT2, PIK3IP1, RAB21, RDX, RECK, SKI, SNAP25, SOX4, SPIRE1, STAU2, TBL1XR1, TGFB2, THBS1, TMED5, UTRN, WNT11

Column: painreports-6-e950-s001.xlsx-Table_4-Unnamed_79
Caption: SUPPLEMENTARY MATERIAL
Genes (29): ABI2, APC, APLN, ARL6IP1, CD274, EMP2, ETV6, FUBP1, ITGA4, LDLRAD4, MACF1, N4BP2L2, OSBPL8, PLEKHA1, RAB11B, RAB21, RUNX3, SCMH1, SHROOM2, SIX4, SLC24A3, SLC7A11, SMOC1, TBX5, TGFB2, TGFBR2, THBS1, TNRC6A, UBE2V2

Column: painreports-6-e950-s001.xlsx-Table_4-Unnamed_80
Caption: SUPPLEMENTARY MATERIAL
Genes (29): APP, ARHGEF15, ARSB, CADM1, CASK, CDK6, COL3A1, DNM1L, DPYSL5, EFNA5, ELAVL4, EPHB3, FBN1, FGF2, GRIN1, IGFBP3, IL10, ITGAV, KDM6B, LPP, MAPK14, PIK3R1, PKD2, PRNP, PUM2, SCN1A, SMAD2, USP25, YY1

Column: painreports-6-e950-s001.xlsx-Table_4-Unnamed_81
Caption: SUPPLEMENTARY MATERIAL
Genes (28): APBA1, BCL11B, BCL6, CHD7, CHL1, DDR2, DLL4, FREM2, HOXA9, MAPK1, MECP2, MGLL, N4BP2L2, PDGFRA, PIK3IP1, PIK3R1, PITPNA, PTPRG, ROBO1, SLC6A4, SYT11, TGFB2, TGFBR1, TNRC6C, TOB1, TRIB2, TRPC3, VSNL1

Column: painreports-6-e950-s001.xlsx-Table_4-Unnamed_82
Caption: SUPPLEMENTARY MATERIAL
Genes (28): APLN, ARPP19, AVL9, BCL2, BMPR1A, CAV2, CX3CL1, DLC1, HIF1A, ITGAV, KDM5B, KMT2A, LARP4, LGR4, LIN28A, MECP2, MID2, NDNF, PAFAH1B1, PTPRJ, RAB11B, RRAGD, SMAD2, SMAD7, SRCIN1, TLR4, TOMM34, WDTC1

Column: painreports-6-e950-s001.xlsx-Table_4-Unnamed_83
Caption: SUPPLEMENTARY MATERIAL
Genes (27): ADAM17, BCL2L1, COL1A1, CX3CL1, DAAM2, DERL2, EPHA4, ERCC6, FBXW7, FGF2, HMGA1, ITGB8, LRIG2, LRRTM1, MECP2, MID2, MXI1, MYO10, NKAIN1, PAPPA, PLEKHA1, PTPRG, PUM1, SLC6A4, SMAD7, TGFB2, TGFBR1

Column: painreports-6-e950-s001.xlsx-Table_4-Unnamed_84
Caption: SUPPLEMENTARY MATERIAL
Genes (28): ACBD5, ACVR1B, ADAMTS9, AGFG1, ATXN3, CNTNAP2, COL1A1, CREB1, DLC1, DLG5, DPYSL5, ERBB4, HIF1A, MAPK14, MGLL, NCOR1, NPNT, OSR1, PPP1R13L, PTEN, RHOA, SKI, TFAP2B, TGFB1, TGFBR2, TOB1, UBE2N, YWHAZ

Column: painreports-6-e950-s001.xlsx-Table_4-Unnamed_85
Caption: SUPPLEMENTARY MATERIAL
Genes (27): BCL2, BCL2L11, BMPR1A, CHD7, DAAM2, GRIK3, IGF1, LGR4, MAPK1, MYO5A, NACC2, NFAT5, NRIP1, PDGFRA, PTEN, RDX, SIK1, SLC2A3, SMOC1, SNX9, SQSTM1, SYT2, TGFBR2, TGFBR3, THBS1, VAV3, ZFPM2

Column: painreports-6-e950-s001.xlsx-Table_4-Unnamed_86
Caption: SUPPLEMENTARY MATERIAL
Genes (27): AFF4, ANP32E, ATP2A2, ATP7A, CDK6, DCLRE1C, DGKI, EMP2, ESYT2, HNRNPA2B1, IGF1R, ITGA4, KDM5B, KMT2A, KPNA2, LIN28A, LRP6, NEO1, NPNT, RASGRP1, SH3D19, SLC8B1, SOX11, STK24, TBC1D20, WNT3A, YY1

Column: painreports-6-e950-s001.xlsx-Table_4-Unnamed_87
Caption: SUPPLEMENTARY MATERIAL
Genes (28): APC, APPL1, ATXN3, BCL2L11, BMPR2, CCDC88A, DERL2, DLL1, DNM1L, FMN2, FZD4, ID1, ITGAV, KIT, LGR4, MFHAS1, PBX3, PDS5B, PLAGL2, SKIL, SLC7A11, STK40, SYAP1, TGFB1, TRAF3, UBE2V2, ULK1, WNT11

Column: painreports-6-e950-s001.xlsx-Table_4-Unnamed_88
Caption: SUPPLEMENTARY MATERIAL
Genes (28): ADIPOR2, APC, ATP2B2, ATP7A, BCL2L1, CASP3, CBFA2T3, COL27A1, DNM1L, FBXW7, FZD4, IRF4, ITGA6, KIF13A, LIN28A, MAPK14, MCC, PEX13, PKD2, RNF11, ROBO1, SP1, STARD13, STYX, TBC1D20, TCF4, TLR4, YES1

Column: painreports-6-e950-s001.xlsx-Table_4-Unnamed_89
Caption: SUPPLEMENTARY MATERIAL
Genes (28): AGO3, AP3M1, APLN, APP, BCL2, CASK, CDC42, CPEB3, CXADR, DNMT3A, FMN2, IL10, KMT2A, LIN7C, MAPK14, NFE2L2, OXSR1, PLAGL2, PTEN, PTPRG, RDX, RECK, RHOA, ROBO1, ROBO2, RS1, TENM4, VSNL1

Column: painreports-6-e950-s001.xlsx-Table_4-Unnamed_90
Caption: SUPPLEMENTARY MATERIAL
Genes (27): ABCA1, ADAM17, BACE1, BCL2L1, BMPR1A, CASP3, CDC42, CRK, DNM1L, EPHB2, ERBB4, FBN1, HERPUD2, ITGA6, ITSN1, KPNA2, LARP1, PAFAH1B1, PLAT, PPP1R13L, PSIP1, RGMA, RNF4, RUNX1, SHISA6, SRCIN1, TCF4

Column: painreports-6-e950-s001.xlsx-Table_4-Unnamed_91
Caption: SUPPLEMENTARY MATERIAL
Genes (28): APCDD1, BACE1, BCL2L11, CBX5, CELSR2, DCX, DLL4, ERBB3, IFT56, INSM1, IRF4, ITSN1, KIF1A, MACF1, NFE2L1, NPNT, RORA, SCN8A, SENP2, SLC2A4, SPTBN2, SQSTM1, TGFB2, TOB1, ULK1, VSNL1, WASF2, YWHAZ

Column: painreports-6-e950-s001.xlsx-Table_4-Unnamed_92
Caption: SUPPLEMENTARY MATERIAL
Genes (27): ABCA1, ADAMTS9, AGO3, ARRDC3, ATXN1, BCL6, BMPR2, CRK, EMP2, ERLIN2, FAT3, ITSN1, JARID2, LARP4, LRIG2, MAPK1, NEO1, NFE2L2, PHIP, RGS17, SIK1, SKIL, SOX4, STK40, THBS1, TSPAN2, YWHAZ

Column: painreports-6-e950-s001.xlsx-Table_4-Unnamed_93
Caption: SUPPLEMENTARY MATERIAL
Genes (26): ADIPOR2, ARSB, COL4A3, EMP2, FGD6, IL10, ING5, LDLRAD4, MID2, NEO1, NETO1, PLAT, PPP1R9B, RDX, RGMA, SDC3, SH3D19, SIX4, SPIRE1, SQSTM1, TGFBR2, UBE2V2, UBR3, VAV3, WASF2, WNT11

Column: painreports-6-e950-s001.xlsx-Table_4-Unnamed_94
Caption: SUPPLEMENTARY MATERIAL
Genes (26): ACSL3, ADAM19, APBA1, APCDD1, ATP2B2, BCL11B, CRK, CRY2, DNM1L, EPN2, F3, GRIN1, IGF1, IL10, ITSN1, KCNJ10, PDGFRA, PIK3R1, PTPRJ, SIX4, SKI, SMAD2, THBS1, TOMM34, USP3, XRN1

Column: painreports-6-e950-s001.xlsx-Table_4-Unnamed_95
Caption: SUPPLEMENTARY MATERIAL
Genes (26): BAK1, CAMK2A, CDK6, CNOT6, COL1A1, CPEB1, DCX, DERL2, DIO2, DMD, FMN2, FUBP1, ITGAV, MACF1, MAP2K4, MECP2, MTSS2, MYO10, NDNF, PIK3R1, RNF4, ROBO1, SIX2, SLC2A4, SOX4, XRN1

Column: painreports-6-e950-s001.xlsx-Table_4-Unnamed_96
Caption: SUPPLEMENTARY MATERIAL
Genes (26): APPL1, ATP7A, CLOCK, CPEB4, CYLD, DPYSL5, EPHB3, IGF1R, IL13, MID2, MYO5A, NCOR1, OGT, POU3F3, PPP1R9B, ROBO2, RS1, RUNX1, SLC2A4, SMAD7, SPARC, SPIRE1, TCF7L2, TFAP2B, TGFBR3, VEGFA

Column: painreports-6-e950-s001.xlsx-Table_4-Unnamed_97
Caption: SUPPLEMENTARY MATERIAL
Genes (25): ADAM17, APC, CX3CL1, CYLD, EPN2, ETV6, FBXW7, ID1, IGFBP3, ITGB3, ITGB8, ITSN1, KLF7, NEDD4L, ONECUT2, OXSR1, PPARGC1B, RAB21, SPARC, TENM4, TFAP2B, TGFBR1, TGFBR3, ULK1, VAV3

Column: painreports-6-e950-s001.xlsx-Table_4-Unnamed_98
Caption: SUPPLEMENTARY MATERIAL
Genes (25): ATP7A, CAMK2A, CAPN10, COL1A1, CPEB1, DMD, EMP2, ERBB4, FCHSD2, FGF2, FZD4, GABPA, IRF1, KLF7, LARP1, OGT, ONECUT2, OSBPL8, PAX3, RIOK3, RNF4, STON2, TGFBR1, TMCC1, ULK1

Column: painreports-6-e950-s001.xlsx-Table_4-Unnamed_99
Caption: SUPPLEMENTARY MATERIAL
Genes (25): AKT3, ARL6IP1, COL1A2, DLL1, DNM1, HIF1A, HIPK1, IGF1R, ITGAV, LARP1, LDLRAD4, MAPK1, MECP2, NETO1, NFE2L2, OGT, OSBPL8, PKD2, PPARGC1B, PUM2, RICTOR, SENP2, SMAD7, STRADB, TOB1

Column: painreports-6-e950-s001.xlsx-Table_4-Unnamed_100
Caption: SUPPLEMENTARY MATERIAL
Genes (24): ADAM17, APC, CAPN10, CNTNAP2, DLG2, EEF2K, ELN, ESYT2, GJA3, IGF1, IRF1, MCL1, PAFAH1B1, PAK3, PEX13, PLEKHA1, PPP3R1, PTEN, RAB14, ROBO1, SLC7A11, SMAD2, STK24, TFAP2B

Column: painreports-6-e950-s001.xlsx-Table_4-Unnamed_101
Caption: SUPPLEMENTARY MATERIAL
Genes (25): ABCA1, APP, ATG16L1, BCL2, BMPR2, BTG2, CAMK2A, COL3A1, CPEB3, DOT1L, HIF1A, ITGA4, KDM5B, KIF13A, KLF7, KPNA4, LRP6, RASGRP1, RORB, RS1, SIX4, SOX4, STON2, TGFBR1, THBS1

Column: painreports-6-e950-s001.xlsx-Table_4-Unnamed_102
Caption: SUPPLEMENTARY MATERIAL
Genes (24): AP3M1, APLN, BMF, CDK6, CSMD1, DDR2, HIF1A, HIPK1, HMGA2, HS2ST1, ITGAV, ITSN1, MCC, MECP2, MYO10, NACC2, PUM2, SLC7A11, SOX11, SQSTM1, SYT2, TCF7L2, UBR3, WASF2

Column: painreports-6-e950-s001.xlsx-Table_4-Unnamed_103
Caption: SUPPLEMENTARY MATERIAL
Genes (24): ABCG1, ABI2, ABL2, ADAMTS9, AGO1, ARSB, BMPR2, COL4A1, CXADR, DLC1, DNMT3A, EDEM1, FGF2, HEG1, HMGA1, ID1, ITGA4, ITGA6, NFE2L2, NPTX1, PTEN, SMAD7, VEGFA, YWHAZ

Column: painreports-6-e950-s001.xlsx-Table_4-Unnamed_104
Caption: SUPPLEMENTARY MATERIAL
Genes (22): ABCA1, ARSB, CASK, CASP3, CDC42, COL4A2, CPEB1, CREBZF, CX3CL1, DDR2, EMP2, FBXW7, IL10, INSM1, ITGB3, LARP1, NRIP1, RASGRP1, SKIL, SPIRE1, STK38, TGIF1

Column: painreports-6-e950-s001.xlsx-Table_4-Unnamed_105
Caption: SUPPLEMENTARY MATERIAL
Genes (24): AFF4, CYLD, CYTH1, DCX, DDX5, DLC1, FBXW7, ITGAV, KLF10, MAP3K2, MCC, OSR1, PIK3R1, RDX, ROBO2, SLC7A11, SLC8B1, SMAD7, SMG7, SQSTM1, TBC1D20, TCF7L2, UBE2V2, WASF2

Column: painreports-6-e950-s001.xlsx-Table_4-Unnamed_106
Caption: SUPPLEMENTARY MATERIAL
Genes (22): ADAM17, ADAMTS9, CCDC88A, CRK, DLL4, DMD, DNM1L, FMN2, FUBP1, KLF7, LRIG2, MBD2, NFE2L2, PKD2, PPP1R3B, PPP1R9B, RDX, SLC6A4, SMAD7, SOX4, STYX, TRPC3

Column: painreports-6-e950-s001.xlsx-Table_4-Unnamed_107
Caption: SUPPLEMENTARY MATERIAL
Genes (23): ACSL3, APLN, ATXN3, BAK1, BCL2, CAMK2A, CD274, CHL1, CLTC, COL24A1, COL4A3, CYTH3, FBXW7, KLF7, MAPK14, RORA, SENP2, SH3D19, SHISA6, SNX30, SYT2, TLR4, VAV3

Column: painreports-6-e950-s001.xlsx-Table_4-Unnamed_108
Caption: SUPPLEMENTARY MATERIAL
Genes (22): ABL2, APP, CHRNA7, CPEB2, ERBB3, FBXW7, HIPK1, HMGA2, IL10, LIN28A, MACF1, MTSS2, PHIP, PTPRD, RECK, RUNX3, SIX4, SLC30A1, STK24, STRADB, TCF7L2, YY1

Column: painreports-6-e950-s001.xlsx-Table_4-Unnamed_109
Caption: SUPPLEMENTARY MATERIAL
Genes (23): ATP7A, BMPR2, BRSK2, CYTH1, DDR2, EPHB2, F3, HIF1A, IFT56, IPMK, ITSN1, MACF1, NCOR1, NEO1, PIK3R1, PRNP, PTPRJ, SYT2, TGFBR2, THBS1, TLR4, TRAF3, WASF2

Column: painreports-6-e950-s001.xlsx-Table_4-Unnamed_110
Caption: SUPPLEMENTARY MATERIAL
Genes (23): ADAM19, BMPR2, CHRNA7, CRK, DNM1L, EPHB2, ITGAV, KDM5B, MACF1, MFHAS1, MTCL2, NACC2, NPTX1, PITPNM2, PKD2, POU3F3, RGS17, SCN4B, SLC8B1, SOX11, SPIRE1, TGFBR2, ZFPM2

Column: painreports-6-e950-s001.xlsx-Table_4-Unnamed_111
Caption: SUPPLEMENTARY MATERIAL
Genes (23): BMPR2, CHKA, CYTH3, EEF2K, FGD6, GRIN1, MBD2, ONECUT2, PDGFRA, PDS5B, RASGRP1, RGMA, ROBO2, RORA, SDC3, SKI, SMAD7, SOCS6, SYT11, ULK1, USP25, VAV3, VSNL1

Column: painreports-6-e950-s001.xlsx-Table_4-Unnamed_112
Caption: SUPPLEMENTARY MATERIAL
Genes (23): ADAM17, ADAMTS9, APP, APPL1, BCL2, BTRC, CDC42, ERBB3, IL13, ITGA4, LIN28B, OSBPL3, PAX3, PDGFRA, PKD2, PLAT, PRRX1, RGMA, RSF1, SKIL, SLC8B1, TFAP2B, TGFBR3

Column: painreports-6-e950-s001.xlsx-Table_4-Unnamed_113
Caption: SUPPLEMENTARY MATERIAL
Genes (21): AGFG1, ATP2A2, ATP7A, CHD7, DERL2, EEF2K, FNIP1, HIF1A, LRP6, MMGT1, MMP16, OGT, OSBPL8, PTPRJ, PUM2, RIOK3, SHROOM2, SLIT3, SOX4, SYAP1, TRPC3

Column: painreports-6-e950-s001.xlsx-Table_4-Unnamed_114
Caption: SUPPLEMENTARY MATERIAL
Genes (21): ADIPOR2, APLN, CAV2, DIO2, ERCC6, FBXW7, GOLT1B, ITGB3, LRIG2, MAPK1, MAPK14, MECP2, MYO9A, NCOR1, NUCKS1, PEX13, POU3F3, PPARGC1B, SPIRE1, TFAP2B, TRIM71

Column: painreports-6-e950-s001.xlsx-Table_4-Unnamed_115
Caption: SUPPLEMENTARY MATERIAL
Genes (21): ABL2, BCL2, CHD7, CHRNA7, COL4A2, CREB1, DDX5, F3, FCHSD2, FNIP1, GM2A, IRF1, KLF7, MACF1, OSR1, PAK3, PEX13, SMAD2, SOX11, SRCIN1, VAV3

Column: painreports-6-e950-s001.xlsx-Table_4-Unnamed_116
Caption: SUPPLEMENTARY MATERIAL
Genes (21): AGO1, AKT3, COL3A1, DDR2, DLC1, ENTPD5, EPHB2, EPN2, INSM1, KLF10, KLF7, LGR4, MECP2, NFE2L2, PUM1, RAB11FIP1, SLC6A4, SMAD7, SORT1, TGFB2, ZFPM2
